Source: Rummagene, which extracts columns of genes from supplementary tables. Genes are given as human symbols even where the study used another organism, and not in the table's order.

Genes (472): NUP50 RPLP2 ATP2A2 SPECC1 TOM1 BCLAF1 LRRFIP2 GPC4 STRAP PARP2 CAV1 RPL38 KHDRBS1 NUP160 KAT7 XPO1 PRKDC ACTR2 POLR2E CCT7 RPL6 RPS27A PELP1 PRPF19 CHAMP1 PGAM5 DHRS2 NAP1L4 ZNF185 PDE6H LIMA1 AHNAK RPS14 TAF15 TCP1 ARHGAP11A NUP133 AFG2A PDLIM3 HNRNPDL ANXA2 TUBB4B ERH NOP53 RPL26 HSPA9 SNRNP200 MYO18A PRKAR2A USP7 TRA2A DDX20 MYH11 CSE1L HNRNPA3 NONO HNRNPD POLR2B DNAJA1 RPL13 MTA2 CAPZB SLC25A5 MYL12A HNRNPC CPNE2 WDR18 RBM8A TUFM POLR2C RPL12 TUBA1B PPP1CA TMOD1 RUVBL2 MYH10 TRIM28 RPL8 HNRNPM RBM15 HADHB LAMB3 CHD2 IPO9 PCNA TRIM26 NOL9 CDC5L MRPS22 AQR IPO4 RBM39 RPS23 DYNLL2 HSPA1A DCAF8L2 YWHAG MYO6 GNL3 KPNA2 NUCLEOLIN SNW1 ETV6 ERLIN1 TUBA3C MRPL41 GPHN HP1BP3 EIF3M NUMA1 RPS4X TSLIG3A MRPS31 KPNB1 SERBP1 CENPF CUL4A GATAD2B CCT8 AKAP17A RPL19 HSP90AB1 DNAJA2 PABPC1 FLNB MAP7D1 UBR5 IWS1 LYAR ARPC2 MCM3 SYNE2 RPL35A MISP ACTR3 EBNA1BP2 YBX1 PTCD3 PARP1 ANXA6 TRA2B ATR PLEC RPL14 RPL9 SPTBN1 HNRNPH1 CTNNB1 HUWE1 RUVBL1 SFXN3 HNRNPL CEP131 FXR1 CCT4 PCM1 TOM1L2 MYL6B LRP1 PPHLN1 BYSL RAI14 IPO5 MYO5B IQGAP1 FASN RPL27 RACGAP1 ACIN1 H2AC21 RPL10 RPL15 ATRIP HNRNPH2 RPS15 IMMT RPS15A PNN CDCA8 TJP1 KIF18A CAMK2G RPL13A HSPA8 DDX17 MIB1 ACTB DHX9 SRSF5 GPC1 ATP5F1B KPNA1 RPL7 DST ATAD3A RPS16 H2BC14 NEXN CLTC SPATS2L PPP1CC BAZ1B RPS2 CTTN YTHDC1 PDCD6IP ZMYM3 MYO1B SLC25A13 CGN EIF4B PDLIM4 TMOD3 ACTN4 MAGEB2 TNPO1 RPS3A SUPT5H ACTA1 ARPC3 SPECC1L RPS18 STAU1 RPS9 YWHAZ TUBB6 VCP RPL7A ATP1A1 LAS1L RPS27L HNRNPF RSL1D1 GTPBP4 DKC1 PPP1CB NOP56 GAS2L3 H1-1 NAP1L1 DDX54 NOLC1 HADHA ACTN1 CEP78 CCT2 C1orf35 THOC2 LZTS2 PPP2R2A GSN RPS29 NES FNBP1L FTH1 HNRNPU SDC1 DAP3 H1-10 ADAR FUS PPP1R12A SMARCA5 MATR3 NAT10 RPL11 SNRPD2 MACROH2A1 TOE1 PPP1R9B PRKRA MAGEC1 DBN1 RPS28 AGRN PRDX1 GOLGA2 STAU2 PAF1 NPM1 CAPZA2 PRPF8 GEMIN4 RBMX CTR9 RCL1 ARPC1B EIF3A RPL21 MRPS2 ILF2 EIF3F RPL17 SLC25A3 SSRP1 ITPRID2 PHLDB2 DZIP3 SRSF10 UACA RPL36 DDX21 H2AZ2 RPS12 SUPT4H1 ITPR3 LUZP1 ECD CDC73 NUP107 SPTAN1 DDX27 VDAC2 TRIOBP SUPT16H DDX5 HDAC2 EIF4A3 ARPC5 RFC1 DNAJC10 PPP2R1A RPL18A RPS20 ERC1 FRYL RPS6 MYH14 MRPS28 DHX30 S100A10 ARPC1A LGALS3BP EIF3D MRPS5 RALY ARPC5L ATP5F1A DDX3X AKAP9 CHD4 FTSJ3 FLNC LIMCH1 CCT3 FLII PSMD2 H3-3B ARPC4 THRAP3 KRT18 TPM1 CAPZA1 RPSA SON RPS10 PHGDH SRSF3 SNRPE EIF3I MYO5A EIF3L SRSF6 BAG2 MYO1C FLNA CORO1C SUPT6H RPL3 RPS3 HPX GPC6 TRIM27 CBX5 EIF3B RPL5 RPLP0 RPS21 PLEKHG3 LARP1 RPS26 RRP12 HSPB1 H2AC14 EIF3H SIPA1L1 ADNP LRCH3 RPL18 KPNA3 RTCB TGM2 ZNF326 RPL23 ITPR1 SAFB2 EZHIP HNRNPK EIF3E SLTM IFRD2 VAPA CCDC137 DHX15 TWNK SNRNP70 RPS11 RPL26L1 MYO1D RPS5 EIF3C CHLSN SAAL1 HDLBP TOLLIP RBM12B RPS27 SF3B3 KIF2A CUEDC1 PPP6C DDX1 RBBP4 RPL4 YWHAQ TIMM50 SQSTM1 MYH9 SAP18 TFAP4 PSPC1 CPNE3 MAGOHB CHD1 RPS7 RNPS1 CALD1 MAGED1 HSPA5 H1-4 CAVIN1 VIM TOP2A YLPM1 MPRIP DCD TUBB3 DDX18 SRSF7 MYO1E TOP2B RPS25 IPO7 PRMT5 DDB1 APOBEC3C HNRNPR RPL10A SRSF2 HNRNPA2B1 ZNF768 SFPQ TUBB2B ZC3H14 ATAD3B TUBB PPP6R1 KIF23 CRNKL1 MYL9 SENP3 PPP6R3
Column: 41467_2020_18580_MOESM4_ESM.xlsx-ATR-interactor_list-ENSG00000108883
Caption: we obtained 479 unique interactors of ATR (analysis details in “Methods” and Supplementary Data **1**)  Supplementary Data 1

Genes (472): PPP1R9B LRP1 TGM2 GSN EIF3L SRSF6 PAF1 MAGEC1 TRIM27 MAGEB2 LRCH3 RPL7A GOLGA2 HSPA1A RACGAP1 RPS15 TMOD3 DAP3 RPS11 EIF4A3 H1-10 PHGDH MYO18A RBM12B ERH HNRNPD ACTR3 NUP160 SRSF10 CHAMP1 SNRPE S100A10 KPNA2 CAPZA1 CPNE2 HUWE1 CAPZA2 RPS17 SRSF2 STAU1 NONO DDX20 TCP1 H2BC14 HDAC2 MYO5A DCAF8L2 NUP133 RPL26 KPNB1 SLC25A13 DYNLL2 TOP2A GPC1 EIF3M TRA2B PPP1R12A AKAP17A AGRN H2AC14 FTH1 CEP131 RPL35A UBR5 RPS15A CBX5 RPL10A CPNE3 SMARCA5 CTR9 ATP5F1B PPP6R3 RPS23 RBM39 HSP90AB1 MRPS5 RPS27L RRP12 ACTR2 BCLAF1 DHX30 ITPR1 TPM1 NOP56 MYO5B TRIOBP HADHB FUS ARPC2 GEMIN4 RPL13A CAMK2G H3-3B ACTB KRT18 KIF23 PPP6C HSPA5 DNAJA2 RNPS1 YWHAG NAT10 MYO1E DHRS2 KAT7 AFG2A HSPA9 CCDC137 CUL4A RPS3A EIF4B VIM MYO1D PELP1 ATR LUZP1 IWS1 AHNAK IPO4 EIF3I ECD MAP7D1 RPS5 PNN PPP1CB RPL15 CAV1 MISP PDLIM4 EIF3H RPL10 HDLBP ZNF185 H1-4 RPL5 EIF3D CCT3 IFRD2 SUPT16H RBM8A CRNKL1 RBM15 LGALS3BP PRPF19 YBX1 GAS2L3 PRDX1 RUVBL2 SPECC1L MACROH2A1 LIMCH1 CDCA8 YLPM1 DNAJC10 CAVIN1 ATP5F1A CTNNB1 DDX5 CEP78 STRAP FLII DDX54 CDC5L SFPQ RPL14 SLC25A3 KIF2A RPL36 MCM3 VDAC2 GPC6 RPS16 RPL3 RFC1 LIMA1 ZC3H14 HNRNPR YWHAZ HNRNPA3 DCD RPL11 TOM1 NAP1L4 YTHDC1 PPP1CC ATP1A1 PGAM5 WDR18 FRYL PTCD3 ARPC1B TUBA1B ANXA6 SRSF5 TUBB2B MRPS28 FXR1 SSRP1 SQSTM1 HNRNPK SDC1 GNL3 HADHA ARPC5 TUBA3C EIF3B RPL7 MATR3 LAS1L PLEKHG3 SNRPD2 SAAL1 MYH9 SF3B3 ITPR3 RPLP2 LRRFIP2 THRAP3 MRPL41 TUBB PPP1CA ARPC5L SIPA1L1 PDCD6IP TSLIG3A RACK1 HNRNPM SFXN3 NPM1 POLR2C SPECC1 NES HNRNPA2B1 RPS12 RPSA PPP2R2A KPNA3 H1-1 MRPS31 HNRNPL MAGOHB CCT4 SYNE2 EBNA1BP2 CUEDC1 RPS25 EIF3C TUBB4B LARP1 RPL13 PABPC1 IQGAP1 VCP PCNA SUPT5H PCM1 PRPF8 GATAD2B H3-7 RPS3 TUBB6 MRPS2 TNPO1 ANXA2 PRMT5 FLNC NOL9 CHD4 H2AZ2 CHD1 SPATS2L PRKDC XPO1 MYO1B RPL18 MYH14 RPS29 DHX15 SAFB2 SPTBN1 MYO1C RPL21 ARHGAP11A CALD1 RTCB NOP53 RPS7 ZNF768 CSE1L APOBEC3C PDE6H ACTA1 RPL18A ERLIN1 RPL23 PRKRA RPS9 LZTS2 NUCLEOLIN CGN HNRNPC SNRNP200 TAF15 HSPA8 RUVBL1 SAP18 CTTN MYL12A NOLC1 TWNK BYSL LYAR RPL8 IPO7 ACTN4 SPTAN1 TFAP4 KPNA1 DDX27 DDX3X ATAD3B HPX MYH10 TUFM RPL27 TUBB3 MYO6 RPL12 SNRNP70 HP1BP3 MYH11 RALY DNAJA1 TRA2A ATP2A2 EIF3F TJP1 DDX17 CENPF IPO9 ETV6 FTSJ3 RPS20 DZIP3 RPLP0 RPL9 TIMM50 RBMX CLTC FASN SUPT4H1 RPS18 MTA2 RPS21 SLTM RCL1 NUP107 TOP2B RPL38 RPL6 RPS27A VAPA DDX1 CCT2 ITPRID2 HNRNPH1 GPHN PRKAR2A EIF3A ILF2 PDLIM3 PPP6R1 RPS2 POLR2E TOM1L2 UACA RPS4X HNRNPH2 ZMYM3 ACIN1 HNRNPF ARPC3 AQR PSPC1 RAI14 TOE1 RPS10 MYL6B ADAR HSPB1 TOLLIP TRIM26 CCT8 KIF18A LAMB3 PHLDB2 SRSF7 PARP1 FNBP1L SLC25A5 PARP2 DHX9 CAPZB SON RPL17 FLNB MPRIP NUP50 RPL26L1 PLEC SENP3 IMMT HNRNPDL ZNF326 MYL9 ARPC4 BAZ1B MRPS22 TRIM28 NUMA1 HNRNPU ERC1 RPS6 CDC73 PSMD2 SNW1 YWHAQ DDX18 GTPBP4 MIB1 ADNP POLR2B AKAP9 USP7 SRSF3 CCT7 BAG2 RSL1D1 RPL19 ATAD3A RPS28 ACTN1 TMOD1 DBN1 H2AC21 STAU2 CHD2 CORO1C RPS26 SUPT6H MAGED1 RPS14 THOC2 RPS27 ARPC1A DDX21 PPHLN1 EIF3E NEXN DKC1 PPP2R1A IPO5 NAP1L1 SERBP1 DDB1 GPC4 DST RBBP4 FLNA RPL4 ATRIP KHDRBS1
Column: 41467_2020_18580_MOESM4_ESM.xlsx-ATR-interactor_list-EFTUD2
Caption: we obtained 479 unique interactors of ATR (analysis details in “Methods” and Supplementary Data **1**)  Supplementary Data 1

Paper: PMC7518249
